Paper: PMC6814198
Source: Rummagene, which extracts columns of genes from supplementary tables. Genes are given as human symbols even where the study used another organism, and not in the table's order.

Column: NIHMS1538462-supplement-2.xlsx-FirstDown_100genes-T
Genes (98): LMO2 ITGA5 OSMR KAZN HSD17B7 GRK2 MAP3K1 TNFRSF11B ICAM1 EGR3 GRAP PAQR8 EVX1 ETV5 EDAR ENTR1 FZD10 DUSP4 PCSK1 SPRED2 HOXB1 SPRY2 SP5 MSGN1 FLT1 RASGRP3 TMEM74B PMAIP1 C11orf87 DKK2 KLF10 DACT1 CMKLR1 BAMBI NUDT4 FAM89A C3orf52 NKD1 SLC2A1 SLCO4C1 PTPN12 SMIM3 CABLES1 CSK ETS2 RELL1 SLC2A3 EPHA2 HOXB3 UBASH3B ARRDC2 HOXB5 SH3D19 CCDC85A SPRY4 FZD7 MSX1 SNAI1 NRP1 SH2B3 PLXNA2 SLC7A11 HOXC4 RSPO3 FRMD8 DCBLD1 SLC7A1 S1PR3 CDX2 YES1 GABBR1 PHLDB2 RNF24 ST8SIA4 HAS3 MIXL1 GBX2 GOPC SLC39A8 TNFAIP2 LONRF3 SEMA4D FBLIM1 MDFI IER2 IL17RD MCC DKK1 GFPT2 XIRP2 SKAP2 GAD1 GCNT1 SP6 SLC46A3 TTC39B WWP1 CYTIP

Column: NIHMS1538462-supplement-2.xlsx-Transitory_415genes-SNAI2
Genes (413): DYNLL2 CALD1 APAF1 ZBTB40 CNN2 TEAD1 FAM53B TRIL NAALAD2 SEMA6A PER1 HEYL PLCL2 CENPU HOXC4 FAM171A1 CBX2 SH3RF1 AXIN1 EGFLAM LRIG3 PGAM1 ZNF704 RBPMS2 RNF4 MAFB GAA PCMTD1 ST8SIA3 ADCY1 KIAA1586 NCOR2 LAPTM4A ARL4D E2F7 MEX3C SH2D4A AFF1 TP53BP2 SMG5 EFNA5 CDKN2B HCN4 PDGFA GEMIN4 MMP2 PIMREG RAB11FIP1 ANKRD50 ABCA1 MGLL PBXIP1 LRRC55 ATXN2L ZEB2 ADISSP ADRA2A ANKRD33B RYR1 HSDL1 L1CAM SRD5A1 HEPH GYG2 PTPRD GCNA CYP51A1 ADAMTS15 MINDY2 SEMA3G PLXND1 ATF3 TM4SF1 SHROOM3 CLCN4 TAL2 RIPOR1 KAZN ST6GAL1 DSE ARHGEF17 IFITM1 CACHD1 UTP4 SLC12A7 RHOU LONRF1 RALGPS2 LBH GPT2 SNAPC5 COL14A1 ITM2A TBX6 ALDH1A2 MYC LRATD2 HSPA1A ARMCX2 AEBP1 FAM120A LGR5 TCHP HPDL ADGRA3 SPAG16 VARS1 FGFR3 GPR3 HJURP FBLIM1 XKR4 ID4 PAPSS2 ARHGEF40 RHOBTB1 MLXIP HLCS UNC5B NUDCD2 LRRN1 FSCN1 HES7 DUSP5 KLF6 SYNM DCAF16 ITM2C WIPI2 DUSP7 RIMKLB KRT18 UBE2H PRRC2B MIMS2 VANGL1 CCNG2 PPFIBP2 NCLN DDAH2 CYTIP TRIP10 GXYLT1 AFAP1L2 PHLDA2 PIP4K2A ADAMTS3 BDKRB2 APCDD1 ENPP3 CXCL12 FN1 CAPG ATXN7L3B PER2 PDLIM5 DNMT3A CCND1 SLC7A1 SPTBN1 OGA AKAP12 RASA3 TMTC4 MCAM RNF145 PDCD4 SPIN3 VSTM4 ZNF696 TSPAN7 BMF MELK TTK NXPH2 AMOTL1 CLDN23 SLC7A14 GTF2IRD1 CSRNP1 TACC1 COA1 PKNOX2 CDS2 NIFK ARL6IP5 PLP1 ZBTB18 EXOG MFAP3L SIPA1L2 TRIM9 ENPP1 ZNF217 SERINC1 USP28 ARMCX1 ELK3 MXRA8 RARG FSTL1 NHERF1 TBL1XR1 PHLDB2 PCGF3 NEDD9 B4GALT6 FGF4 TCEAL7 NRARP LFNG PRICKLE2 URB2 BMP1 NACC2 SCARB1 PLAGL1 CNTNAP2 ADAMTS6 EMP2 TPCN1 KIF26A SNX18 ENTR1 HSPB8 MEST LPCAT1 LEF1 CPEB3 PKDCC BPNT2 NCKAP5 ACVR2B MEF2D NOTCH1 RGL2 ZIC3 RIN2 IGF1R TRMU PRKCD ORC6 ANKRD1 AIMP2 LIMK1 SACS SCD EYA2 AXIN2 GJA5 NTS MAML1 SMAD3 MCM8 TIMP2 BRD1 CBS MTA2 SNX3 LOXL2 HACD3 JPH2 ALDH7A1 GADD45A JADE1 MAFA ZCCHC24 KDM4A SCLY RNF19A USP46 ATOH8 COL2A1 GATAD2A TTLL7 SMARCC1 MAP1A PELI2 RASSF3 IQSEC1 RASSF4 CDH4 POLR1E GRK2 HS3ST3A1 CLU ZDHHC18 RETREG1 YAP1 FAM13A BLCAP DIPK2A OXSR1 DUSP3 COASY XPO7 NREP EPCAM VRTN FMNL3 ABCC5 PPFIBP1 TCAF1 FBLN1 EFNB1 AFAP1 LIMA1 ZNF197 CREB5 MRPL19 WNT8A CCN1 MSX1 CCDC85C SERPINH1 MLYCD CALM1 NCAPG SAE1 TNFRSF19 NGFR PFKM PTK7 MYO1F FKBP7 TNFRSF11A DENND5B FRAT2 CREB3L1 IER5 SLC44A1 TPCN2 URB1 DDIT4 FHOD1 ZNF516 AJAP1 ITPRIPL2 ZHX2 ZNF737 ZNF33A RYBP LMO4 ARID5A SLC7A5 TRAF5 TRPV2 PLCXD1 GLUL GAL MTFR1 PIK3R3 DIPK1C ADCY9 SUSD6 SUMF2 NECTIN1 PASK MAFK KIF19 VWA1 SH3GLB1 NES YPEL2 BCL11B CDKN1C CUL4A TASOR PTPN1 PLD3 MLF2 MARF1 DLL1 MYH7B MXD3 DCUN1D1 HMCN1 IPO4 NRG1 HAS2 DISP1 SORBS1 KMT2C WDFY3 S1PR3 TNS2 KCNE3 ST3GAL5 DUSP16 CCDC71L SETD7 PRR5L MAGI1 PLIN2 ETS2 SLCO2A1 PCSK5 WDR3 CHMP1B SLC38A3 RRBP1 PTPN9 YPEL5 TSR1 FIGNL2 FRMD8 MCM2 DSC2 MCUB ENPP2 TGIF2 PEX5 TNFAIP1

Column: NIHMS1538462-supplement-2.xlsx-LateUp_162genes-MEOX1
Genes (160): TLE1 SULF1 CAST PGA5 MAP1LC3C PLCD1 APH1B JCAD RFTN2 CLSTN2 ABAT ZFP36L2 SPARC APLNR TUBB3 ZNF248 CRACDL ZNF106 COL1A2 UPP1 ADAM12 RELN FKBP7 MAP1B CNKSR3 MYO10 ADD3 CPLX2 MAF PFN2 TCF15 TP53INP1 SEC22B ADAMTS1 GCNT2 CD44 NMU ALCAM RFTN1 SEMA5B STC1 OLFM4 EFNB2 SHROOM3 COL12A1 TSPAN5 SMIM14 TMEM132B ATP1A2 TRIM45 MEIS1 FGFR1 ENPP1 NAV1 CA12 DEPP1 CTIF TANC1 PTCH1 MEX3A FHOD3 SLC22A23 LIMCH1 TGFB2 CER1 TRH NTF3 SPOCK3 BASP1 TMEFF1 NCAM1 TWIST1 PAPPA HS6ST1 ZNF512 MYOF EYA4 DYRK2 BMPER ABTB2 ANXA2 G0S2 EYA1 PTPRM MRPS6 OLFML2A COL2A1 MID1 ELL2 MORC4 RDH10 DYNC1H1 MN1 STK10 RIOX2 HEPH RASL10B CD99 SEPTIN11 ADGRD1 WIF1 ADRA2A AKIP1 LHFPL6 SASH1 RIPK2 GADD45G NSMCE3 ARHGAP22 NPY MAML3 PAMR1 UBXN4 KIF26B ZFYVE1 FAM171A1 SIX1 SPIN4 PIK3R3 NUDT11 NRP2 SPSB4 RAB11FIP4 TRPC6 UST JPT1 COL21A1 SNAP91 RIPPLY1 ANTXR2 SDC2 CLGN STIM2 FRMD6 LRCH1 SPTLC3 SOX12 NNAT CLU ZNF608 PDE4DIP SPHK1 CGNL1 FOXL1 SSTR2 ZIC2 PRSS23 NHS SOX4 TMEM120B FOXP1 FAM78A PCDH8 ZMAT4 RND3 ABCG1 FLNB ARHGAP10 SGK1 MYOCD
